Gene lists read by software from the paper's tables and supplementary files (Rummagene). Names were converted to human gene symbols, whatever the organism studied; row order is not kept.

Genes (10): TNF, ADAMTS4, SOX9, GAPDH, ACAN, MMP13, MMP3, POSTN, ADAMTS5, COL2A1
Column: biomolecules-14-01469.nxml-Table_1-Genes

Paper: PMC11592007
